Paper: PMC13644144
Gene lists read by software from the paper's tables and supplementary files (Rummagene). Names were converted to human gene symbols, whatever the organism studied; row order is not kept.

Column: v1.xml-Table_2-Logistic_regression_model
Genes (12): CCL19, CCL7, CD5, CD6, CDCP1, CXCL10, CXCL9, IL12B, IL18R1, IL6, S100A12, TNFRSF9

Column: 13075_2026_3917_MOESM1_ESM.docx-0-Unnamed_1; 13075_2026_3917_MOESM2_ESM.docx-0-Unnamed_1
Genes (77): ADA, AXIN1, CASP8, CCL11, CCL13, CCL19, CCL2, CCL20, CCL23, CCL25, CCL28, CCL3, CCL4, CCL7, CCL8, CD244, CD274, CD40, CD5, CD6, CD8A, CDCP1, CSF1, CST5, CX3CL1, CXCL1, CXCL10, CXCL11, CXCL5, CXCL6, CXCL8, CXCL9, DNER, EIF4EBP1, FGF19, FGF21, FGF23, FGF5, FLT3LG, GDNF, HGF, IFNG, IL10, IL10RA, IL10RB, IL12B, IL15RA, IL17A, IL17C, IL18, IL18R1, IL20RA, IL6, IL7, KITLG, LIFR, LTA, MMP1, MMP10, NTF3, OSM, PLAU, S100A12, SIRT2, SLAMF1, STAMBP, SULT1A1, TGFA, TGFB1, TNF, TNFRSF11B, TNFRSF9, TNFSF10, TNFSF11, TNFSF12, TNFSF14, VEGFA
